Gene lists read by software from the paper's tables and supplementary files (Rummagene). Names were converted to human gene symbols, whatever the organism studied; row order is not kept.

Genes (2133): A3GALT2, AASDHPPT, AASS, ABCA1, ABCA3, ABCA4, ABCA9, ABCB5, ABCB7, ABHD2, ABHD3, ABI3BP, ABL2, ABLIM1, ABTB2, ABTB3, ACACB, ACBD3, ACER2, ACIN1, ACOT12, ACOX2, ACP3, ACP6, ACSL4, ACTN2, ACTR3B, ADAM12, ADAM9, ADAMTS14, ADAMTS16, ADAMTS17, ADAMTS2, ADAMTS6, ADAMTS7, ADAMTS9, ADAMTSL1, ADAMTSL3, ADARB1, ADCY1, ADD2, ADD3, ADGRG6, ADGRG7, ADGRL2, ADGRL3, ADGRV1, ADIPOR2, ADSS2, AFAP1L1, AFF2, AFF3, AFG2A, AGAP6, AGBL1, AGBL4, AGER, AGFG1, AGK, AGL, AGO3, AHI1, AHR, AHRR, AIDA, AIF1L, AIG1, AK4, AK5, AKAP1, AKAP11, AKAP13, AKAP6, AKAP7, AKR1D1, AKT3, ALMS1, ALOX15, ALPK2, ALS2CL, AMBP, AMFR, AMMECR1L, AMPH, ANAPC1, ANAPC10, ANGPTL1, ANK3, ANKAR, ANKDD1B, ANKHD1, ANKHD1-EIF4EBP3, ANKRD11, ANKRD13C, ANKRD18A, ANKRD29, ANKRD31, ANKRD36, ANKRD36C, ANKRD55, ANKS1B, ANO10, ANO4, ANO6, ANP32E, ANTXR1, ANTXR2, ANXA5, AP1B1, AP1G1, AP2A2, AP3B1, AP3S1, APBA1, APBB1IP, APLP2, AQP7, ARB2A, ARFGEF2, ARFGEF3, ARHGAP15, ARHGAP18, ARHGAP24, ARHGAP26, ARHGAP27, ARHGAP35, ARHGAP4, ARHGAP40, ARHGEF10L, ARHGEF33, ARHGEF7, ARID1B, ARID4A, ARID4B, ARL15, ARL6, ARMH3, ARPC1A, ARPP21, ARSF, ARV1, ASAP2, ASB11, ASB9, ASH1L, ASTN1, ASTN2, ASXL3, ATAD2B, ATE1, ATF7IP, ATG4A, ATG7, ATL1, ATL2, ATL3, ATP11C, ATP1A2, ATP1B3, ATP2B2, ATP5MF, ATP5MF-PTCD1, ATP6V0A4, ATP6V1B1, ATP6V1E1, ATP6V1H, ATP7A, ATP8A1, ATP8A2, ATP9A, ATP9B, ATRNL1, ATRX, ATXN1, ATXN10, ATXN7, AUTS2, AVIL, AXDND1, AXL, B3GALNT2, B3GALT5, B3GAT2, BACE2, BAIAP2L2, BANK1, BANP, BARD1, BAZ1A, BAZ2B, BBOX1, BBS1, BBS9, BBX, BCL2L14, BCL9, BICC1, BICD1, BICDL1, BLOC1S5, BMAL2, BMP2K, BMPER, BMPR1A, BOK, BORCS7, BPIFB4, BRCA1, BRCA2, BRINP3, BRIP1, BROX, BRPF1, BRWD1, BRWD3, BSDC1, BSN, BSPH1, BTAF1, BTBD1, BTBD9, BTRC, C10orf143, C10orf67, C11orf24, C12orf75, C14orf132, C16orf95, C1D, C1R, C1orf21, C2CD2, C2CD3, C2orf78, C2orf92, C3AR1, C3orf49, C4orf36, C4orf50, C5, C9, CA10, CAB39L, CABIN1, CACHD1, CACNA1A, CACNA1C, CACNA1D, CACNA1E, CACNA2D3, CACUL1, CADM2, CADM3, CADPS, CALCRL, CALD1, CALML4, CAMK1D, CAMK2B, CAMK2D, CAMK4, CAMKMT, CANT1, CAP2, CAPN3, CAPN9, CARD14, CASK, CASP8, CAST, CASTOR2, CASZ1, CATSPERE, CBFA2T2, CBX6, CC2D2A, CCDC144A, CCDC178, CCDC18, CCDC185, CCDC186, CCDC34, CCDC40, CCDC57, CCDC60, CCDC63, CCDC66, CCDC73, CCDC77, CCDC85A, CCDC91, CCN4, CCNB1, CCR3, CCSER1, CCT3, CD160, CD1B, CD200R1, CD2AP, CD55, CDC14A, CDC42BPA, CDC50A, CDC73, CDH11, CDH12, CDH13, CDH18, CDH2, CDH23, CDH8, CDHR4, CDK14, CDK19, CDKAL1, CDKL1, CDKL4, CDKN2A, CDPF1, CDV3, CDX1, CDYL, CDYL2, CELF4, CELF5, CELSR1, CEMIP, CENPC, CENPI, CENPP, CEP112, CEP164, CEP170, CEP295, CEP350, CEP44, CEP63, CEP70, CEP72, CEP85L, CEP97, CFAP141, CFAP20DC, CFAP299, CFAP43, CFAP47, CFAP54, CFAP90, CHAF1B, CHCHD3, CHCHD6, CHD4, CHGB, CHID1, CHMP1B, CHN1, CHN2, CHRDL1, CHRM2, CHSY1, CHURC1-FNTB, CIB4, CIITA, CLASP2, CLEC16A, CLEC9A, CLSTN2, CLTA, CLTC, CLYBL, CMC1, CMYA5, CNEP1R1, CNGB3, CNN3, CNNM2, CNOT4, CNOT6L, CNTN3, CNTN4, CNTN5, CNTN6, CNTNAP2, CNTNAP3B, CNTNAP4, CNTNAP5, COG2, COG3, COL12A1, COL15A1, COL17A1, COL19A1, COL22A1, COL23A1, COL27A1, COL28A1, COL4A5, COL4A6, COL6A6, COL8A1, COL9A1, COLEC12, COMMD1, COPA, COQ10A, COQ8A, CORIN, CORO2B, COX16, COX7B2, CP, CPAMD8, CPD, CPEB4, CPED1, CPN1, CPNE4, CPQ, CPS1, CPSF6, CPSF7, CR2, CRACD, CREB5, CRIPT, CRPPA, CRX, CRYBG1, CRYBG3, CSGALNACT1, CSMD1, CSMD2, CSMD3, CSNK1G2, CSPG5, CSPP1, CSRNP3, CSTF3, CTBP2, CTCF, CTNNA2, CTNNA3, CTNNAL1, CTNND1, CTPS2, CUL5, CUL9, CUX1, CUX2, CUZD1, CWF19L2, CYB5B, CYP1A2, CYP2E1, CYP2J2, CYP3A4, CYRIB, CYTH3, CYYR1, DAB1, DACH1, DACT1, DACT2, DAG1, DAGLA, DAZL, DBF4, DCAF12, DCAF8L2, DCDC1, DCDC2, DCDC2C, DCLK1, DCLRE1C, DCP2, DCT, DDAH1, DDHD2, DDR2, DDX1, DDX17, DDX5, DEK, DELE1, DENND11, DENND1A, DENND2B, DENND4C, DENND5B, DEPDC5, DGAT2L6, DGKD, DGKH, DGKI, DGKQ, DHRS12, DHX9, DIAPH1, DIAPH2, DIAPH3, DIO1, DIP2A, DISC1, DLG2, DLG4, DLGAP4, DMD, DNAAF11, DNAAF9, DNAH10, DNAH12, DNAH14, DNAH6, DNAH8, DNAH9, DNAI3, DNAI4, DNAJA4, DNAJB13, DNAJC1, DNAJC25, DNAJC25-GNG10, DNAJC27, DNER, DNM1L, DNM3, DNMT3A, DOC2B, DOCK1, DOCK11, DOCK2, DOCK3, DOCK7, DOCK9, DPF3, DPP10, DPP6, DPY30, DPYD, DSC3, DSCAM, DSCAML1, DSE, DST, DTL, DTNA, DTWD2, DUSP22, DYNC1LI1, DYNC2I1, DYNLT5, DYRK1A, DYRK1B, DZANK1, DZIP1, EBF1, EBI3, ECT2L, EDA, EDDM13, EDN1, EDNRB, EEFSEC, EFCAB11, EFCAB3, EFCAB8, EFL1, EFR3B, EFTUD2, EHBP1, EIF2B3, EIF2S1, EIF4G1, EIF4G3, ELAVL2, ELK4, ELL, ELMO1, ELMOD3, EML4, EML6, EMP2, ENAH, ENAM, ENOX1, ENOX2, ENPP2, ENPP3, ENTHD1, ENTPD7, ENTREP1, EPB41, EPB41L4A, EPB41L5, EPHA3, EPHA5, EPHA6, EPHX1, EPN2, EPRS1, ERBB4, ERC1, ERC2, ERG, ERICH3, ERO1A, ERO1B, ESPL1, ESR1, ESRRG, ESYT2, ETV3L, EVC, EVI5, EXD2, EXOC2, EXOC3L2, EXOC6B, EYA4, EYS, F5, FABP3, FAF2, FAM110B, FAM120A, FAM120B, FAM133B, FAM13A, FAM13C, FAM153A, FAM168A, FAM174B, FAM184A, FAM185A, FAM186B, FAM194C, FAM229B, FAM24B, FAM3D, FAM47E-STBD1, FANCC, FANCI, FAR2, FARP1, FARS2, FARSB, FASN, FASTKD2, FAT2, FAXDC2, FBLN1, FBLN5, FBRSL1, FBXL17, FBXL3, FBXL7, FBXW11, FBXW8, FCER1A, FCGBP, FCHO2, FCHSD2, FCRL2, FCRL3, FERMT1, FGD5, FGF11, FGF16, FGF2, FGGY, FHAD1, FHIP1A, FHIT, FHOD3, FIRRM, FLG2, FLT1, FMN2, FMNL2, FMNL3, FMO1, FNBP1, FNDC1, FNTB, FOCAD, FOSL2, FOXE3, FOXN3, FOXP1, FOXP2, FPGT-TNNI3K, FRAS1, FRK, FRMD1, FRMD4A, FRMD4B, FRMPD4, FSD1, FSTL5, FTCD, FUNDC2, FUT8, FXN, G3BP1, GABRG2, GAK, GALNT13, GALNT14, GALNT15, GALNT17, GALNTL5, GALNTL6, GAN, GAREM1, GATA3, GATAD2B, GBE1, GBF1, GCK, GCNT2, GCSAM, GFPT2, GFRA1, GFRA4, GHR, GIGYF2, GIMAP8, GIT2, GLB1, GLCE, GLI2, GLI3, GLS, GMDS, GNAL, GNAO1, GNAQ, GNAS, GNE, GNG12, GNG4, GNL3L, GNPAT, GOLGA1, GOLGA3, GOLGB1, GOLIM4, GORAB, GPAT4, GPATCH1, GPATCH2, GPATCH2L, GPC5, GPC6, GPHN, GPM6A, GPN1, GPR156, GPR158, GPR180, GPR19, GPR39, GPRIN3, GPSM1, GRAMD1C, GRAMD4, GRB10, GRB2, GREB1L, GREM2, GRHL2, GRIA3, GRID2, GRIK1, GRIK4, GRIN2B, GRIP1, GRK3, GRM1, GRM7, GRM8, GSG1L, GSK3B, GSN, GSS, GSTCD, GUCY1A2, GUCY2F, GYS1, H3-5, HACE1, HADHA, HARS2, HAS1, HAT1, HCN1, HCST, HDAC5, HDAC9, HEBP2, HECW1, HECW2, HELLS, HELZ, HERC2, HERC6, HERPUD2, HFM1, HHAT, HHLA2, HIBADH, HIC1, HINT3, HIPK2, HIRA, HIVEP1, HK2, HLCS, HMCN1, HMG20A, HMGN5, HNF1A, HNF4A, HNRNPC, HNRNPUL2, HOATZ, HOOK1, HORMAD1, HP1BP3, HPS3, HPSE2, HRH4, HS3ST2, HS3ST5, HS6ST2, HS6ST3, HSD17B2, HSD17B4, HSDL2, HSF2BP, HSPA12A, HSPE1-MOB4, HSPG2, HUNK, HYCC2, ID3, IFNGR1, IFNGR2, IFT56, IFT80, IGBP1, IGF1R, IGF2R, IGSF1, IGSF11, IKBKB, IL10, IL17RA, IL18RAP, IL1RAPL1, IL1RAPL2, IL23R, IL6ST, ILDR2, ILF3, IMMP2L, ING3, INHBA, INIP, INO80, INO80C, INPP4A, INPP4B, INPP5A, INPP5F, INTS3, INTU, IPCEF1, IPO11, IPO9, IPPK, IQCF1, IQCH, IQGAP2, IQSEC2, IQSEC3, IRAG2, IST1, ITFG1, ITGA1, ITGA9, ITGAL, ITIH1, ITPKB, ITPR2, JADE2, JAK2, JAML, KALRN, KATNAL2, KAZN, KBTBD12, KBTBD8, KCNC2, KCNH1, KCNH8, KCNIP4, KCNJ6, KCNJ8, KCNK12, KCNK15, KCNK2, KCNMB4, KCNN3, KCNQ3, KCNQ5, KCNT1, KCNT2, KCTD16, KDM3A, KDM5A, KDM5B, KDM6A, KDM7A, KHDC4, KIAA0232, KIAA0319L, KIAA0408, KIAA0753, KIAA1210, KIAA1328, KIAA1549, KIAA1671, KIAA1958, KIF13A, KIF15, KIF16B, KIF1A, KIF25, KIF27, KIF3C, KIF4B, KIF5C, KIF9, KIFAP3, KIFC3, KIR2DL1, KIR2DL3, KIT, KIZ, KL, KLF12, KLF17, KLF9, KLHDC1, KLHDC10, KLHDC8A, KLHL1, KLHL36, KLHL4, KLHL7, KLK10, KMT2B, KMT2C, KNDC1, KPNA5, KREMEN1, KRTAP21-2, KSR2, KYNU, LAMA2, LAMA3, LAMA4, LAMC1, LAPTM5, LARGE1, LARP1B, LENG8, LEPR, LGR6, LHFPL2, LHFPL3, LHX5, LHX8, LIMCH1, LIN52, LIN7A, LIN7C, LIN9, LINC02210-CRHR1, LINS1, LIPA, LIPC, LIPE, LMAN2, LMAN2L, LMNA, LMO7, LMOD1, LNP1, LNPEP, LNX1, LNX2, LONP2, LONRF3, LPAR1, LPGAT1, LRBA, LRP1, LRP1B, LRP2, LRP6, LRPPRC, LRRC27, LRRC40, LRRC49, LRRC56, LRRC66, LRRC7, LRRC8B, LRRC8D, LRRIQ3, LRRTM3, LSAMP, LSP1, LUZP2, LYPD6, LYPLA1, LYPLAL1, LYRM4, LZTR1, M1AP, MACF1, MAEL, MAFG, MAGI1, MAGI2, MAGI3, MAML3, MAN1A2, MAN2B1, MAOA, MAP2K5, MAP3K20, MAP3K3, MAP3K5, MAP4, MAP4K3, MAP4K4, MAP7, MAPK1, MAPKAP1, MAPT, MARK1, MAST2, MAST3, MAST4, MATR3, MAZ, MBD5, MBTPS1, MCC, MCF2L2, MCM6, MCMDC2, MCOLN2, MCPH1, MDGA2, MDH1, ME1, ME3, MECOM, MECP2, MED12L, MED13L, MED24, MEF2A, MEGF11, MEGF8, MEI4, MEIKIN, MEIS1, MEMO1, MEOX2, MEP1B, METTL15, METTL24, METTL25, MFNG, MFSD6, MGAM, MGAM2, MGMT, MGST2, MICAL3, MID2, MIER1, MIGA1, MINPP1, MKI67, MKKS, MKLN1, MKRN1, MLH1, MLLT3, MLXIPL, MMP26, MOB4, MOBP, MOCOS, MORC2, MORC3, MORN2, MOXD1, MPHOSPH10, MPP4, MPZL1, MRNIP, MROH1, MROH5, MROH9, MRPL11, MRPL18, MRPL20, MRPL42, MRPS28, MRPS35, MRPS6, MRTFA, MRTFB, MS4A12, MSRB3, MTCL1, MTCL3, MTF2, MTG1, MTLN, MTM1, MTMR12, MTMR2, MTMR3, MTREX, MTSS1, MTUS2, MUSK, MUTYH, MVB12B, MX1, MXRA8, MYADM, MYBPC1, MYCBP2, MYH15, MYO15B, MYO18B, MYO1D, MYO3B, MYO6, MYO7A, MYO7B, MYO9A, MYPN, MYRIP, MYT1L, NAA25, NAALAD2, NAALADL2, NAB1, NAPEPLD, NAT10, NAV1, NAV2, NAV3, NBAS, NBEA, NBPF11, NBPF12, NBPF14, NBPF20, NCKAP5, NCOA1, NCOA3, NDFIP2, NDUFA12, NDUFB6, NDUFS6, NECTIN1, NEDD9, NEGR1, NEK11, NELL1, NELL2, NEMP2, NEO1, NEURL1B, NEXMIF, NF1, NFASC, NFAT5, NFIA, NFKB1, NFXL1, NHSL2, NIBAN2, NIBAN3, NID1, NIT2, NKAIN2, NKAIN3, NLRP1, NLRP9, NMBR, NMNAT2, NMT2, NNT, NOL10, NOL4, NOL7, NOL9, NOM1, NOP14, NOX5, NPAS3, NPIPA1, NPIPB2, NPPA, NQO2, NR1H2, NR6A1, NRG2, NRG3, NRL, NRXN3, NSD1, NSG2, NSL1, NSMCE2, NSMCE4A, NT5C2, NTNG1, NTRK3, NUMA1, NUP160, NUP205, NUP210L, NUP35, NUP62CL, NVL, NWD1, OAS2, ODF2, OGDH, OLA1, OLR1, OMA1, OPHN1, OPRD1, OPRL1, OR11A1, OR9Q1, ORC5, OSBP, OSBP2, OSBPL10, OSBPL2, OSBPL3, OSBPL6, OTUD3, OTUD5, OTUD7B, OVOL2, OXR1, OXSR1, P2RY8, P4HTM, PACRG, PACSIN1, PAFAH1B1, PAG1, PAIP2B, PAK1, PAK1IP1, PAK3, PALLD, PALM2AKAP2, PAN3, PAQR5, PARD3B, PARP1, PATE1, PATJ, PAX4, PBRM1, PC, PCBP3, PCDH11X, PCDH15, PCDHA1, PCDHA11, PCDHA12, PCDHA13, PCDHA2, PCDHA3, PCDHA5, PCDHA6, PCDHA7, PCDHA8, PCNX2, PCSK5, PDE10A, PDE11A, PDE1A, PDE4B, PDE4D, PDE6A, PDE6B, PDE6C, PDE8A, PDE8B, PDK3, PDLIM4, PDLIM5, PDZD2, PDZD8, PECAM1, PEDS1, PEDS1-UBE2V1, PELI2, PEX26, PFKP, PGAP4, PGBD5, PGLYRP4, PHACTR1, PHACTR2, PHACTR4, PHB2, PHEX, PHF20, PHF21B, PHF3, PHF6, PHGDH, PHKA1, PHKG2, PHLPP1, PHTF1, PI15, PI4KA, PIAS1, PIBF1, PIGK, PIGU, PIGX, PIK3C2B, PIKFYVE, PIP5K1A, PIP5K1B, PITPNM3, PKIB, PKN2, PKP2, PKP4, PLA2G4A, PLA2G6, PLB1, PLCB1, PLCE1, PLCG2, PLCL2, PLD5, PLEKHA7, PLEKHG1, PLEKHG4B, PLEKHG5, PLEKHH2, PLG, PLPP3, PLPP4, PLPPR2, PLPPR4, PLS1, PLXDC2, PLXNA2, PLXNA4, PLXNC1, PMEL, PMF1, PMF1-BGLAP, POLD3, POLN, POM121, POM121C, POTEA, POU6F2, PPA2, PPARG, PPFIBP1, PPIG, PPM1A, PPP1R12A, PPP1R12B, PPP1R13B, PPP1R14C, PPP1R14D, PPP1R16B, PPP1R1C, PPP1R8, PPP1R9A, PPP1R9B, PPP2R2B, PPP2R5A, PPP2R5C, PPP3CA, PPP3CB, PPP3R1, PRDM6, PREX2, PRH1, PRICKLE2, PRKAA2, PRKAB2, PRKACA, PRKAG2, PRKCB, PRKCE, PRKCH, PRKCI, PRKCQ, PRKG1, PRKG2, PRKN, PROK2, PRPF40B, PRPSAP2, PRRC2A, PRRC2C, PRRT3, PRSS41, PRSS50, PRUNE1, PSMD1, PSMD6, PSME1, PTBP2, PTBP3, PTCD1, PTEN, PTGR2, PTN, PTPN13, PTPN14, PTPN22, PTPN3, PTPN5, PTPRD, PTPRG, PTPRJ, PTPRK, PTPRN2, PTPRO, PTPRR, PTPRT, PUM1, PUM2, PUS10, PUS7, PVALB, PVR, PYGB, PYHIN1, QKI, QSER1, QTRT2, R3HCC1L, R3HDM4, RAB11FIP2, RAB21, RAB23, RAB2A, RAB3B, RAB3C, RAB3GAP1, RAB3GAP2, RAB41, RABGAP1L, RABL3, RAC1, RAD21, RAD21L1, RAD51B, RAD54L2, RADIL, RADX, RAET1E, RAI14, RALGAPA1, RALGPS1, RALGPS2, RALY, RAMP3, RANBP17, RAP1A, RAPGEF1, RAPH1, RASAL2, RASGEF1A, RBAK-RBAKDN, RBBP5, RBBP8, RBFOX1, RBFOX2, RBM19, RBM20, RBM22, RBM26, RBM33, RBMS3, RCAN2, RCBTB1, RCCD1, RCOR1, RDX, REEP1, REL, RELN, RERE, RERG, REST, REV3L, RFLNA, RFX2, RFX6, RGS6, RGS7, RGS8, RGSL1, RHBDD1, RHOBTB3, RIC8B, RILPL1, RIMBP2, RIMOC1, RIMS1, RIMS2, RIMS4, RIPOR1, RIPOR2, RLIM, RMDN2, RMND1, RNASEH1, RND3, RNF103-CHMP3, RNF115, RNF121, RNF130, RNF144B, RNF169, RNF2, RNF213, RNF216, RNF217, RNF32, RNF38, RNGTT, RNLS, ROBO1, ROCK1, ROPN1L, ROR1, RORA, ROS1, RPF1, RPL27, RPRD1A, RPRD2, RPS6KA2, RPS6KA5, RPS6KC1, RRBP1, RRP15, RSRC1, RSU1, RTKN2, RTN1, RUFY1, RUNDC3B, RUNX2, RXRG, RYR2, S100B, S1PR1, SACK1F, SAMD13, SAMD4A, SAMD4B, SAMD8, SAMD9L, SAMTOR, SAR1A, SASH1, SAXO1, SBF2, SCAF8, SCAPER, SCEL, SCMH1, SCN11A, SCUBE2, SCYL3, SDCCAG8, SDHAF4, SDK1, SDK2, SEC63, SELENOF, SELP, SEMA3C, SEMA3E, SEMA5A, SENP6, SERINC2, SERPINB9, SETDB2, SETMAR, SEZ6L, SFMBT1, SFXN5, SGCD, SGIP1, SGMS1, SGSM1, SH2D1A, SH3GL2, SH3GLB1, SH3KBP1, SH3PXD2B, SH3RF1, SH3RF3, SHANK2, SHC3, SHISA6, SHOC1, SHROOM3, SHROOM4, SIAE, SIDT1, SIK2, SIK3, SIPA1L1, SIPA1L2, SIRT5, SKAP2, SLAMF1, SLAMF6, SLC10A1, SLC10A7, SLC13A4, SLC15A5, SLC16A2, SLC20A2, SLC22A15, SLC22A2, SLC22A23, SLC22A24, SLC24A1, SLC24A2, SLC24A3, SLC25A17, SLC25A42, SLC25A46, SLC26A11, SLC2A12, SLC2A7, SLC30A6, SLC30A8, SLC35D4, SLC35F1, SLC35F3, SLC36A4, SLC37A1, SLC37A3, SLC39A9, SLC44A3, SLC44A5, SLC49A4, SLC4A1, SLC4A4, SLC5A1, SLC6A6, SLC71A1, SLC8A1, SLC8A3, SLC9A9, SLC9C2, SLCO1C1, SLCO3A1, SLF1, SLF2, SLIRP, SLIT2, SLIT3, SLK, SLMAP, SMARCAD1, SMARCC1, SMC5, SMC6, SMG6, SMG9, SMNDC1, SMOC1, SMOC2, SMPD3, SMURF2, SNCAIP, SNRK, SNTG1, SNTG2, SNX13, SNX14, SNX18, SNX27, SNX29, SNX3, SNX8, SOBP, SOCS5, SORBS2, SORCS1, SORCS2, SORCS3, SORL1, SOWAHC, SOX5, SOX6, SPAG1, SPAG17, SPART, SPATA17, SPATA18, SPATS2, SPATS2L, SPECC1L, SPHKAP, SPI1, SPIDR, SPIN1, SPINK8, SPNS2, SPNS3, SPOCK1, SPON2, SPTA1, SPTAN1, SPTBN2, SPTLC3, SPTSSB, SRGAP1, SRGAP2B, SRGAP3, SRL, SRPK2, SRPX, SRRM1, SS18, SSBP2, SSBP3, SSC4D, SSX2IP, ST13, ST14, ST3GAL3, ST3GAL6, ST6GALNAC3, ST6GALNAC5, ST7, ST8SIA6, STAB1, STAG1, STAG2, STAMBP, STARD13, STARD4, STIL, STIM1, STK32A, STK32B, STK39, STON2, STRA8, STT3B, STX11, STX7, STX8, STXBP6, STYK1, SUGCT, SUMF1, SUPT20H, SUPT3H, SV2C, SVEP1, SWT1, SYCP1, SYCP2, SYCP2L, SYN2, SYN3, SYNE1, SYNE2, SYNGAP1, SYNJ2, SYNJ2BP-COX16, SYNPR, SYT11, SYT12, SYTL2, SYTL5, TAC1, TACC1, TACC2, TADA3, TAF4, TAF4B, TAFA4, TAMM41, TANC2, TANGO2, TANGO6, TARBP1, TARS3, TAS2R31, TBC1D14, TBC1D16, TBC1D30, TBC1D32, TBC1D4, TBC1D5, TBCE, TBCEL, TBL1X, TBX15, TBXAS1, TCAF1, TCAF2, TCEANC2, TCERG1L, TDG, TDP2, TDRD5, TEF, TENM1, TENM2, TENM4, TENT5D, TES, TET2, TEX11, TEX55, TFAP2C, TFCP2, TFDP2, TFR2, TG, TGFA, TGFBR3, THADA, THOC2, THRB, THSD4, THSD7A, THSD7B, TIAM1, TIAM2, TIPRL, TJP2, TLCD4, TLCD4-RWDD3, TLK1, TLL1, TMEM108, TMEM115, TMEM117, TMEM120B, TMEM132D, TMEM135, TMEM164, TMEM170B, TMEM178B, TMEM18, TMEM182, TMEM184A, TMEM202, TMEM220, TMEM266, TMEM45A, TMEM50B, TMEM65, TMEM87A, TMIGD3, TMPRSS11A, TMPRSS12, TMPRSS15, TMPRSS2, TMTC1, TMTC3, TNIK, TNKS, TNKS2, TNNI3K, TNR, TNS3, TOGARAM1, TOMM20, TOMM40L, TOP1, TOR1AIP2, TOR3A, TP53BP2, TPGS2, TPH2, TPM2, TPST1, TPTE, TRABD2B, TRAF3, TRAF3IP2, TRAPPC6B, TRAPPC9, TRDN, TRIM17, TRIM2, TRIM33, TRIM4, TRIM44, TRIM62, TRIM71, TRIM9, TRIO, TRMT1L, TRPC1, TRPC3, TRPC5, TRPC5OS, TRPC7, TRPM3, TSGA10, TSHZ2, TSKU, TSLIG1, TSNARE1, TSNAX, TSPAN11, TSPAN12, TSPAN8, TTC13, TTC23, TTC28, TTC6, TTC7B, TTLL5, TTLL9, TULP4, TXLNA, TYROBP, TYW1B, UACA, UBA6, UBAP1, UBAP2L, UBASH3B, UBC, UBE2E2, UBE2F, UBE2G1, UBE2W, UBE4B, UBL7, UBQLN4, UBR2, UBXN1, UCHL3, UGGT1, UGT2A1, UGT2A2, UGT2A3, UGT3A2, UIMC1, ULK4, UNC13A, UNC13C, UNC5A, UNC80, URB1, USF3, USH1C, USH2A, USP15, USP20, USP24, USP34, USP4, USP6NL, USP9X, USPL1, UST, UTP4, UTRN, UVRAG, VAV2, VAV3, VCAN, VCL, VEGFC, VPS13A, VPS13B, VPS26A, VPS53, VTCN1, VTI1A, VWA3B, VWA8, WAPL, WARS1, WASF1, WASHC2C, WDFY2, WDFY3, WDPCP, WDR35, WDR44, WDR59, WDR64, WDR93, WDSUB1, WFDC11, WHRN, WIF1, WIPF3, WLS, WNK3, WWOX, WWP1, XIRP2, XKR3, XKR4, XPNPEP3, XPR1, XRCC4, XRCC5, YAE1, YBEY, YWHAZ, YY1, ZBBX, ZBED6, ZBTB16, ZBTB20, ZBTB24, ZBTB25, ZBTB38, ZBTB40, ZBTB8A, ZBTB9, ZC3H11A, ZC3H11D, ZC3H13, ZC3H14, ZC3H3, ZC4H2, ZCCHC7, ZCWPW2, ZDHHC14, ZDHHC15, ZDHHC3, ZDHHC9, ZFAT, ZFHX3, ZFP2, ZFP37, ZFP64, ZFPM2, ZFX, ZHX3, ZKSCAN7, ZMAT4, ZMYM1, ZMYM4, ZMYND8, ZNF114, ZNF174, ZNF254, ZNF257, ZNF280B, ZNF280C, ZNF282, ZNF318, ZNF326, ZNF35, ZNF385D, ZNF397, ZNF410, ZNF430, ZNF521, ZNF536, ZNF575, ZNF607, ZNF608, ZNF618, ZNF644, ZNF664, ZNF680, ZNF684, ZNF717, ZNF727, ZNF75D, ZNF773, ZNF784, ZNF804A, ZNF804B, ZNF827, ZNF831, ZNRF2, ZNRF3, ZPBP, ZRANB3, ZSCAN12, ZSCAN25, ZW10, ZZZ3
Column: pnas.1910278117.sd03.xls-Sheet1-Overlap_Symbol

Paper: PMC7334450 (part 3 of 3)
